Gene lists read by software from the paper's tables and supplementary files (Rummagene). Names were converted to human gene symbols, whatever the organism studied; row order is not kept.

Genes (630): ABL2, DPM1, USP10, SMN2, COPB1, HYOU1, GPS1, MLEC, FUBP3, ACAA1, EIF2S1, SMARCE1, ZNF655, WEE1, APRT, GART, C4B, EPDR1, TRMT61B, HSD17B10, DSG2, MARCKSL1, ARID1A, ABI1, RBBP4, LOXHD1, EIF4G2, MAT2A, RANBP2, TUBB, PARK7, POLR1A, EEF1E1, HNRNPU, ITGAV, LMNA, ETFA, ACAD9, H1-4, NPY5R, YWHAQ, OXSR1, DYNC1LI1, RUVBL1, HEATR6, TAGLN2, KIF2A, CTTN, SSR1, RPS18, EWSR1, CHMP4B, YWHAE, ISOC1, VCP, HK1, SNAP23, ALDH18A1, PRKAA1, ENPP1, FN1, EIF4G1, EMC2, KBTBD4, PDIA3, PODXL2, IGHMBP2, PRPF6, GBF1, SON, NHSL1, VWA8, CDKN2AIP, GMDS, IMMT, DNAJB2, HNRNPH3, POLE3, DLD, MTA1, ERO1A, PLOD2, CIZ1, DDX42, PLXNB2, RPL24, IRS4, INTS7, HBA1, CC2D2A, ZNF12, KTN1, TRAK1, GATAD2B, HSPH1, BABAM1, ATAD3A, CSE1L, WRNIP1, VPS50, SRP72, MPP2, VPS4A, TRIP12, PGLS, BRAT1, DSC1, EMC4, IBA57, EYA3, MTHFD1, PCCA, RPL31, GAPDH, TRIM28, MCL1, NDUFS8, RAN, ACTG1, SEC22B, ADAMTS16, KIF5B, NIPSNAP2, CCT2, SPTAN1, HSPA9, ERLIN1, SMC2, HAX1, CTPS2, MAP4, SLC25A5, STK3, PC, MAGED2, PMPCA, SAMD1, NASP, NSF, MAGED1, ATP5PO, DPF2, DSG1, SPTBN1, IGF2BP3, PFKL, TRUB1, CHAF1B, ZCCHC8, XPO1, TUBA1A, FXR2, NUDC, CCZ1B, EIF3E, HOXA5, RPS3A, SLC27A3, RIPK2, AFG2B, ZC3HAV1L, NEK7, GPC4, HNRNPK, SMARCD3, STRAP, EPRS1, PA2G4, RNF152, ITPRID2, TUFM, COL14A1, MAPK1, SCARF2, CAMK2D, EMD, RFC5, ITGB6, MTHFD2, MTHFD1L, AGPS, ITGA2, GYG1, AKAP8, DMD, ITGB1, ANAPC10, UBAP2L, RPL6, SLC3A2, DDX39A, CASP14, NME1, DAZAP1, NUP35, CLTC, CCAR2, POLDIP2, ALDH1L1, ITGA5, SRPRB, LIN7A, PSMD1, SUGP2, CCT3, TUBB2A, PDS5A, GADD45GIP1, MYH9, TOR1AIP1, HPX, RAE1, UBA1, PLK1, PCMT1, SMC1A, CDC42EP1, SLC25A3, KARS1, GFER, GALK1, TCOF1, TCP11L1, ATP1A1, HNRNPA2B1, SFXN4, PRDX1, EEF1G, LARS1, CASP3, ISOC2, KPNB1, ISL2, RACGAP1, SUCLA2, DIAPH1, PRPF8, CSRP2, C1orf159, B3GAT3, RPL18, CNNM3, RPAP2, AUP1, HNRNPC, KIFC1, NUP205, PARP8, UBE2S, POM121C, USP15, CAPZA2, PTBP1, UQCRC2, ACACA, VIM, H4C1, COG5, CD276, ATP5F1B, MTX1, NUP98, DNAJA3, NUP85, HSPA5, DYNC1I2, SENP3, COQ8A, HNRNPA0, POTEH, TPM3, DNAJB6, TUBB4A, EGFR, SETD5, G6PD, PCBP2, MSH2, CAND1, TUBB4B, DNAAF5, TP53RK, YWHAH, SERPINH1, SORT1, POLR2B, TOR1AIP2, SMC4, AIFM1, NUMA1, SUCLG2, YWHAG, AARS2, SLC39A10, TMOD3, TRABD, SBSN, NDUFS3, RPS6KA3, SMC3, ECH1, PGRMC1, PABPC4, MET, TPBG, ALDH1B1, PSMC5, PDIA6, RFC4, TUBB3, RBBP7, OTULIN, CKAP4, DSP, PAICS, RBM14, PELP1, MCM3, NCAPH, CNOT1, HLA-A, TBCE, CP, MYL12A, GPSM1, SF1, DNAJB11, HNRNPF, ATG3, KIF18B, RRBP1, KHSRP, ITGA3, ACTR1A, LRFN1, PNKP, NCLN, TRMT1L, FASTKD5, PHGDH, IGF1R, ARHGEF2, DCTPP1, LRPPRC, ANXA1, GEMIN6, SPTLC1, HSPA6, RFC2, FARSB, DNAJB1, ADGRB3, FOXK1, MUS81, RUVBL2, HADHB, HSP90AA1, TAF4, PSMC4, SFXN1, SSBP1, EEF1A1, TIMM50, TERF2, GLUD1, PYCR3, PRR12, PSMC1, CDYL, DMAP1, CTNND1, ECI1, HNRNPM, DRG1, TARDBP, USO1, RNF5, SNW1, PELO, PSEN1, MCM7, EXOC4, PPP1CB, COMT, MATR3, PSMD4, MCCC1, RTCB, DNM1, FANCI, CDH1, TM9SF4, SLC25A11, UBA52, H2AZ2, NOTCH2, TARS2, DBT, TOMM22, ATP5F1A, MAP3K3, MYO6, RPL11, EEF2, CDC5L, FABP5, ATAD3B, YWHAB, AIMP1, RNASEL, DBN1, TNRC6B, NPM3, RPL4, RPL12, SERPINA3, SEC63, CDK2, RBM15, AZGP1, HSPB1, ABHD16B, NR2F1, RBM8A, TUBB6, LIMA1, NAPRT, AMOT, MYL6B, DDX17, PPP6R1, PSMD6, CHTOP, SLC1A5, COG1, RPLP0, CAPZA1, RAD50, USP5, SPOCK2, NDUFS7, WASF2, MRPL4, PCNA, NR2C1, HSPA1B, HTRA2, SMARCA4, UNC45A, RGPD3, FARSA, NUP214, PRKDC, CNOT12, UBA5, CUL7, VDAC2, SNRPA, RIF1, CHTF18, HUWE1, SRPRA, CFL1, PDK3, EIF2B3, USP9X, SERBP1, KHDRBS1, TIMM23B, MRI1, HSP90AB1, EIF4A3, YWHAZ, NPM1, RCOR3, CKAP5, DDX3X, DNAJA1, FLNC, RAI14, ATL3, TUBA1C, DDX39B, UBE2K, INTS1, PSMD2, CRKL, TFRC, HSPA8, C17orf75, TCP1, PUM1, IRAK1, SEC16A, PABPN1, MIF, SLC7A5, GSTM2, PDE4DIP, MSH6, BAG2, CTNNA1, NUP93, HSP90B1, PARP1, MRPS18B, ADCY2, HP1BP3, DCAF11, FLNA, DLST, YBX1, HNRNPH1, DDOST, SAP18, PCK2, LCK, GANAB, HNRNPD, SQSTM1, RPL8, MAP1B, GSTK1, MTOR, EHD4, ARG1, AKAP8L, MCM4, GCN1, MYO1C, FAF1, DDX19A, YTHDF2, MYBPC3, CCT8, ACADVL, MCM6, IARS2, OFD1, ERAL1, HELZ, ACTG2, MYH14, SAMHD1, ATG4B, SLC6A13, PCDH15, CAT, TMX1, DLAT, PCCB, STARD10, DOCK2, TPM1, SIK3, ACADSB, YRDC, RPS11, B9D1, LONP1, FBLN1, STOML2, MPRIP, NSDHL, SOX30, SLC25A22, PTPN11, IGF2BP2, KIAA1671, XRN2, NLRX1, WDR37, GPHN, CDCA8, NUP107, ACBD3, RRP1B, PGAM5, CHEK1, OGDH, AMPD2, LMNB1, SOD1, SPTBN2, SMAD3, CTPS1, ACTB, IGF2BP1, ACTBL2, ZNF721, ANO6, FAF2, CHCHD3, ABCF2, CAPZB, SSR3, TRMU, NONO, NTPCR, PANK4, FOXC1, EXOSC3, TUBB2B, STK11IP, RPLP2, HSPD1, GMPS, RPL29, PPP2R1A, DNPEP, SUGT1, SDSL, MYH10, HEATR1, GLS, OGDHL, MLF2, PALLD, MCCC2, ALDH1L2, DYNC1LI2, SLC25A13, TMPO, CLPX, MACO1, XPOT, MACF1, LMNB2, DECR2, GCLM
Column: 41598_2017_15255_MOESM2_ESM.xlsx-Table_S1-Unnamed_3
Caption: pulldowns with LC/MS using the first method, we identified 67 proteins either unique to AAV9-**1**  Table S1

Paper: PMC5676692
